Paper: PMC9196334 (part 4 of 4)
Gene lists read by software from the paper's tables and supplementary files (Rummagene). Names were converted to human gene symbols, whatever the organism studied; row order is not kept.

Column: Table_1.xlsx-Table_S13-Unnamed_21
Caption: data mainly included age, gender, tumor stage, and overall survival time, as shown in **Supplementary Tables S1 and S2**  Click here for additional data file
Genes (6): CCR8, CD40, DOK2, HLA-F, SLC35F2, TNFRSF12A

Column: Table_1.xlsx-Table_S13-Unnamed_22
Caption: data mainly included age, gender, tumor stage, and overall survival time, as shown in **Supplementary Tables S1 and S2**  Click here for additional data file
Genes (6): CD6, HLA-G, IL21R, SCARB1, TNFRSF4, TNFSF12

Column: Table_1.xlsx-Table_S13-Unnamed_23
Caption: data mainly included age, gender, tumor stage, and overall survival time, as shown in **Supplementary Tables S1 and S2**  Click here for additional data file
Genes (6): AHCYL1, CD14, CSF3, HLA-DMB, PAG1, TNFSF14

Column: Table_1.xlsx-Table_S13-Unnamed_24
Caption: data mainly included age, gender, tumor stage, and overall survival time, as shown in **Supplementary Tables S1 and S2**  Click here for additional data file
Genes (6): BLNK, HHLA2, HLA-DPA1, LAX1, SOCS2, TNFSF4

Column: Table_1.xlsx-Table_S13-Unnamed_25
Caption: data mainly included age, gender, tumor stage, and overall survival time, as shown in **Supplementary Tables S1 and S2**  Click here for additional data file
Genes (5): BMP3, CD244, ETV7, IFIT3, PLEK

Column: Table_1.xlsx-Table_S13-Unnamed_26
Caption: data mainly included age, gender, tumor stage, and overall survival time, as shown in **Supplementary Tables S1 and S2**  Click here for additional data file
Genes (5): BCL2L1, CD274, CX3CL1, PIK3CD, RETNLB

Column: Table_1.xlsx-Table_S13-Unnamed_27
Caption: data mainly included age, gender, tumor stage, and overall survival time, as shown in **Supplementary Tables S1 and S2**  Click here for additional data file
Genes (5): BMP5, HAVCR2, IFIT2, RRAGB, SLAMF1

Column: Table_1.xlsx-Table_S13-Unnamed_28
Caption: data mainly included age, gender, tumor stage, and overall survival time, as shown in **Supplementary Tables S1 and S2**  Click here for additional data file
Genes (5): ACSL4, CD27, CXCR2, ISG15, XCL1

Column: Table_1.xlsx-Table_S13-Unnamed_29
Caption: data mainly included age, gender, tumor stage, and overall survival time, as shown in **Supplementary Tables S1 and S2**  Click here for additional data file
Genes (5): BTLA, CHRNA6, GPR171, OAS2, TNFRSF10D

Column: Table_1.xlsx-Table_S13-Unnamed_30
Caption: data mainly included age, gender, tumor stage, and overall survival time, as shown in **Supplementary Tables S1 and S2**  Click here for additional data file
Genes (5): BATF, BMP2, LGALS9, REL, XCL2

Column: Table_1.xlsx-Table_S13-Unnamed_31
Caption: data mainly included age, gender, tumor stage, and overall survival time, as shown in **Supplementary Tables S1 and S2**  Click here for additional data file
Genes (5): CXCL14, LAX1, OAS3, TBX21, TMIGD2

Column: Table_1.xlsx-Table_S13-Unnamed_32
Caption: data mainly included age, gender, tumor stage, and overall survival time, as shown in **Supplementary Tables S1 and S2**  Click here for additional data file
Genes (5): ADPRH, CCL28, CD2, CD28, CD44

Column: Table_1.xlsx-Table_S13-Unnamed_33
Caption: data mainly included age, gender, tumor stage, and overall survival time, as shown in **Supplementary Tables S1 and S2**  Click here for additional data file
Genes (5): CD48, CD53, CXCL3, PPARG, TNFRSF4

Column: Table_1.xlsx-Table_S13-Unnamed_34
Caption: data mainly included age, gender, tumor stage, and overall survival time, as shown in **Supplementary Tables S1 and S2**  Click here for additional data file
Genes (5): ANKRD10, BMP6, BST2, KLHL6, TNFRSF25

Column: Table_1.xlsx-Table_S13-Unnamed_35
Caption: data mainly included age, gender, tumor stage, and overall survival time, as shown in **Supplementary Tables S1 and S2**  Click here for additional data file
Genes (5): CCL21, CD274, CD40LG, OAS1, SLAMF6

Column: Table_1.xlsx-Table_S13-Unnamed_36
Caption: data mainly included age, gender, tumor stage, and overall survival time, as shown in **Supplementary Tables S1 and S2**  Click here for additional data file
Genes (5): ADORA2A, CASP1, CD40, CXCL9, NOX1

Column: Table_1.xlsx-Table_S13-Unnamed_37
Caption: data mainly included age, gender, tumor stage, and overall survival time, as shown in **Supplementary Tables S1 and S2**  Click here for additional data file
Genes (5): CCL23, LY75, PLA2G2A, SIT1, VTCN1

Column: Table_1.xlsx-Table_S13-Unnamed_38
Caption: data mainly included age, gender, tumor stage, and overall survival time, as shown in **Supplementary Tables S1 and S2**  Click here for additional data file
Genes (5): CD160, IFIT1, IL6, NPTN, TNFRSF4

Column: Table_1.xlsx-Table_S13-Unnamed_39
Caption: data mainly included age, gender, tumor stage, and overall survival time, as shown in **Supplementary Tables S1 and S2**  Click here for additional data file
Genes (5): CD44, CD79A, IFITM3, SSTR3, TNFRSF18

Column: Table_1.xlsx-Table_S13-Unnamed_40
Caption: data mainly included age, gender, tumor stage, and overall survival time, as shown in **Supplementary Tables S1 and S2**  Click here for additional data file
Genes (5): CD247, GRSF1, IL17RD, IL1RN, TNFSF18

Column: Table_1.xlsx-Table_S14-Unnamed_1
Caption: data mainly included age, gender, tumor stage, and overall survival time, as shown in **Supplementary Tables S1 and S2**  Click here for additional data file
Genes (28): ABAT, ABCD1, ABHD3, ACADM, ACAP1, ACP5, ACTN4, ADAM28, ADAMTS3, ADRM1, AICDA, AIF1, AIM2, AKT3, ASB2, ASGR2, ATM, B3GAT1, BTN2A2, CBX6, CCL3L1, CCR2, CD22, CD70, CREB5, CYP27A1, GIPR, IL17A
